Paper: PMC5684139 (part 4 of 6)
Source: Rummagene, which extracts columns of genes from supplementary tables. Genes are given as human symbols even where the study used another organism, and not in the table's order.

Column: 41467_2017_1747_MOESM9_ESM.xlsx-EC_2fold-Unnamed_4
Caption: highly purified cell populations with values for CFs, AFs, ECs, and SMCs of 96%, 9**7**  Supplementary Data 7
Genes (929): A1BG, AADAT, ABCA3, ABCB11, ABHD18, ABLIM2, ABLIM3, ACAP3, ACMSD, ACOT9, ACTG1, ACTG2, ACTR8, ACVRL1, ADAM11, ADAM15, ADAP1, ADGRF5, ADGRG1, ADGRG6, ADGRL1, ADGRL4, ADH1A, ADH4, ADM, ADSS2, AFAP1L1, AFAP1L2, AFDN, AGFG2, AGPAT5, AIF1L, AKAP13, ALDH2, ALOX5AP, AMZ2, ANG, ANGPT2, ANGPTL4, ANK1, ANKRD1, ANXA3, AP1S2, APBA1, APH1A, APLP2, APOA5, APOBEC3C, APOBR, APOE, ARAP3, ARHGAP25, ARHGAP26, ARHGAP27, ARHGAP29, ARHGAP31, ARHGAP4, ARHGAP45, ARHGDIB, ARHGEF15, ARHGEF7, ARL8A, ARMC10, ARRB1, ARSD, ARSL, ART3, ARVCF, ASB2, ASB7, ASPN, ASRGL1, ATF6B, ATF7, ATG4A, ATG4B, ATG5, ATP1B2, ATP2A2, ATP2A3, ATP2C1, ATP5F1B, ATP5IF1, B2M, B3GNT7, BAAT, BACE2, BAG1, BAZ2A, BBC3, BCAR1, BCR, BECN1, BHMT, BMP6, BMPR2, BMS1, BMX, BPNT1, BPTF, BST2, BUD31, C10orf90, C18orf21, C1QTNF3, C1QTNF5, C1QTNF7, C1QTNF8, CA8, CADPS2, CALCRL, CALML5, CAMK2A, CARD19, CARD8, CARD9, CARTPT, CASP10, CASP6, CASZ1, CAV2, CAV3, CBR4, CBX5, CCDC69, CCDC85B, CCDC88C, CCND1, CCT6B, CD274, CD2BP2, CD47, CD82, CD8A, CD9, CD93, CDC26, CDC34, CDC37, CDC42EP5, CDH17, CDH5, CDK16, CDK17, CDK18, CDKN2B, CDYL, CEACAM1, CEP104, CEP152, CFAP298, CHCHD1, CHCHD7, CHMP1A, CHRD, CHRM2, CHST7, CHURC1, CIB1, CILP2, CKS1B, CLDN5, CLEC14A, CLEC2B, CLTCL1, CMAS, CMPK2, CNBP, CNOT6, CNOT6L, CNRIP1, CNTN3, CNTNAP3, COIL, COL11A1, COL18A1, COL4A2, COMP, COMTD1, COP1, CP, CPA1, CPNE2, CPNE8, CPPED1, CPSF1, CPT1A, CPT1B, CRYL1, CSGALNACT1, CSNK1E, CTNNBIP1, CTSS, CWC15, CWC25, CYB5R4, CYFIP2, CYP2A6, CYP2D6, CYP2J2, CYP4Z1, CYRIA, CYTH1, CYTL1, DCHS1, DDC, DDI2, DDX49, DDX55, DEF8, DEFA3, DENND4C, DGAT1, DGKZ, DHRS11, DIPK2B, DLG4, DMAC2L, DNAAF9, DNAJB4, DNASE1L1, DOCK4, DOCK6, DOCK9, DPP3, DPY19L4, DPYSL5, DRAM2, DSG1, DTX2, DYNLL1, DYSF, ECSCR, EFHD2, EFNB2, EHD4, EIF2B4, EIF6, ELMO1, EMCN, ENSA, ENTPD1, EPB41, EPB42, EPHB4, EPHX4, ERC2, ERG, ESAM, ESM1, ESRRA, ETNK1, EXOC6, EXOSC8, EXOSC9, F11R, F2R, FABP4, FABP5, FAHD1, FAM107B, FAM124B, FAM180B, FAM193A, FAM76A, FAM78A, FAM89A, FAR2, FBLIM1, FBXL22, FBXL6, FCGBP, FCGR2B, FCGR3B, FCN1, FDPS, FDXR, FERMT3, FES, FGD3, FGD5, FGF23, FGL1, FHL5, FITM2, FLI1, FLNC, FLT1, FLT4, FMNL3, FN3K, FNBP1L, FNTB, FOSL1, FOXO1, FRMD4A, FRYL, FRZB, FYN, FZD4, GABARAPL2, GALE, GASK1B, GBA2, GCA, GDF15, GDPD1, GEMIN2, GET4, GFM1, GGNBP2, GIGYF1, GIMAP1, GIMAP2, GIMAP4, GIMAP6, GIMAP7, GIMAP8, GIPC3, GJA5, GLB1L, GLCE, GLDC, GMFG, GMIP, GNAS, GNG11, GNMT, GOT2, GP5, GPRIN3, GPX1, GPX3, GPX4, GRAP, GRIA2, GRIPAP1, GRWD1, GSDMD, GSPT2, H1-3, H1-5, HAS1, HBE1, HCLS1, HEPACAM, HHIP, HIP1R, HLA-A, HLA-B, HLA-DQB1, HLA-DRB3, HLA-F, HMG20B, HMGN2, HMOX2, HOMER3, HPR, HPSE, HS1BP3, HSD17B14, HSD17B2, HSPA4L, HSPA8, HSPE1, HTATIP2, HUS1, HYAL2, HYI, ICA1, ICAM2, ID1, ID3, IDH3A, IDH3B, IFT88, IGHMBP2, IL16, IL18R1, IL32, IL34, IL3RA, ILF3, IMMT, IMPA1, INHBA, INO80B, INPP4A, INPP5D, INPP5F, INSR, IRAK2, IRF1, IRF6, ISG20, ISG20L2, ISOC1, ITGA6, ITGA9, ITGB3, ITIH2, ITLN1, ITPKB, ITPKC, ITPR2, ITPR3, ITPRID2, ITSN2, JCAD, JCHAIN, KANK3, KANK4, KCNA1, KCNK6, KCTD15, KDR, KIAA1671, KIF13B, KIF2C, KLHL18, KLHL4, KLHL5, KLKB1, KYAT1, LAMA5, LAMC2, LARP4, LBR, LCAT, LCN2, LCP2, LEFTY2, LENG8, LEPROT, LEPROTL1, LGALS9, LGI4, LIFR, LIMD2, LIPC, LIPT2, LMOD3, LPA, LPCAT2, LRATD2, LRP2, LRP6, LRRC3B, LRRC8A, LRRC8C, LRRFIP1, LSM2, LSM6, LTO1, LUC7L2, LY75, LYPLA1, LYRM2, MACF1, MAEA, MAFF, MAGOH, MAMDC2, MAN1C1, MANSC1, MAOA, MAP2K6, MAP3K11, MAP4, MAP4K2, MAP4K3, MAP9, MAPK12, MAPK1IP1L, MAT1A, MBD1, MCAM, MCC, MDM2, ME3, MEA1, MECOM, MED16, MERTK, METTL17, MGST2, MKRN1, MLLT10, MMAB, MMP28, MMRN1, MMRN2, MNAT1, MOB2, MOG, MON1B, MPZL2, MRPL14, MRPL18, MRPL50, MRPL52, MRPL54, MRPS5, MT2A, MTMR12, MTSS1, MTUS1, MX1, MYCT1, MYEF2, MYH3, MYH6, MYL7, MYO6, N4BP3, NAA15, NAALAD2, NAB1, NAV2, NBEAL2, NCAM2, NCF2, NDC80, NDUFB11, NES, NFE2L1, NFKBIE, NHERF2, NHLRC1, NHSL2, NOL7, NOS3, NOSTRIN, NOTCH1, NOTCH4, NOVA2, NPDC1, NRAP, NRCAM, NRGN, NRP2, NSUN4, NTAN1, NUAK1, NUCKS1, NUDT11, NUDT14, NUDT3, NUDT4, NUDT7, NUP210, NXPH3, OAS2, OAT, OCIAD2, OCLN, OFD1, OLFM4, PAK1IP1, PALMD, PAN3, PARL, PARS2, PARVB, PCBD1, PCBP2, PCDH1, PCDH12, PCDH17, PCDHB16, PCSK5, PDCD6IP, PDE3B, PDE4D, PDGFRL, PDHX, PDZD2, PECAM1, PERP, PGAP1, PGGT1B, PGLYRP1, PGLYRP2, PGM2L1, PHACTR2, PHF20L1, PHF5A, PHF8, PHOX2B, PIGR, PIK3AP1, PIK3C2B, PIR, PITPNM2, PKIG, PKN1, PKN3, PLA2G4C, PLA2G6, PLAU, PLCG1, PLCG2, PLD1, PLEKHA1, PLEKHA7, PLEKHF2, PLEKHG1, PLEKHM1, PLEKHO1, PLG, PLIN5, PLK1, PLN, PLP1, PLSCR3, PLXNA2, PLXND1, PNLIP, PNP, PODXL, POGK, POLR1D, POLR1F, POLR3H, PON3, PPBP, PPM1L, PPOX, PPP1R13B, PPP1R16B, PPP1R1A, PPP2R1B, PPP2R2A, PPTC7, PREX1, PREX2, PRG2, PRKAR2B, PRKCH, PRKCSH, PRKD2, PROZ, PRRG1, PRTN3, PSMA4, PSMD14, PSMD4, PTPMT1, PTPN1, PTPRB, PTPRE, PTPRF, PUDP, PUM1, PUS3, PVALB, PXN, RAB3D, RAC2, RALGAPA2, RANBP10, RAP2C, RAPGEF3, RASGRF2, RASIP1, RBPMS2, RCBTB2, RCE1, RDX, REG1A, RELL1, RENBP, REPIN1, RETN, RETREG1, REXO4, RFK, RFLNB, RGS3, RHBDF2, RHOB, RIGI, RIN2, RINT1, RIPK2, RIPOR1, RIT1, RNASE3, RNF149, RNF187, RNF7, ROBO4, RPAIN, RPGR, RPGRIP1, RPIA, RPL35, RPS10, RPS19BP1, RPS6KA1, RRP1B, RSAD1, RWDD1, S1PR1, SAP30BP, SARNP, SCARF1, SCGB1A1, SCGB3A2, SCGN, SCLT1, SDHAF1, SDHB, SEC14L1, SEC22A, SEC61A1, SELENOK, SELENON, SELENOO, SEMA3F, SEMA6B, SEMG2, SENP5, SENP8, SERPINA7, SERPINB8, SERPINB9, SERPIND1, SGCA, SH2B3, SH2D3C, SH3TC1, SHANK3, SHE, SHROOM1, SHROOM2, SHROOM4, SIK2, SIPA1L2, SIRAL1, SIRT3, SLC12A5, SLC1A2, SLC25A13, SLC25A5, SLC27A4, SLC29A1, SLC2A4, SLC35A1, SLC38A7, SLC39A13, SLC39A9, SLC46A3, SLC61A1, SLC71A1, SLIT1, SLITRK4, SLMAP, SMAD2, SMAD6, SMAGP, SMG5, SMG6, SNAP23, SNCA, SNCG, SNIP1, SNRK, SNRPC, SORBS2, SOX18, SP110, SP140L, SPAG1, SPATA20, SPHKAP, SPNS2, SPON1, SPP2, SPPL2A, SPTBN2, SPTBN4, SRCIN1, SRFBP1, SRSF2, ST3GAL6, ST6GAL1, ST6GALNAC3, STAB1, STAT3, STK10, STK33, STOM, STRBP, STX1B, STX3, SUGT1, SULF2, SULT1B1, SVBP, SVIP, SYN2, SYNGR2, SYPL2, SYTL4, TAB3, TACC1, TACC2, TAF1, TANC1, TARBP2, TBC1D13, TBC1D8, TBCB, TBL3, TCP1, TDP2, TECPR1, TEK, TES, TFB2M, TFPI2, TGFB3, TGFBRAP1, THBS4, THEM4, THRSP, THSD1, THSD7A, TIE1, TIPE1, TJP2, TLCD3A, TM2D2, TM2D3, TM4SF1, TM4SF18, TM6SF1, TMCC3, TMEM115, TMEM132A, TMEM135, TMEM160, TMEM165, TMEM35B, TMEM51, TMEM88, TMSB4X, TMT1B, TNC, TNFAIP1, TNFRSF10A, TNFRSF10C, TNFRSF1B, TNFSF4, TNK2, TNNT2, TOGARAM2, TOMM34, TOMM40L, TOR2A, TPD52, TPK1, TPM1, TPM3, TRIM24, TRIM36, TRIP12, TRIP4, TRMT1, TRNAU1AP, TRPV2, TSC22D1, TSLIG2, TSPAN14, TSPAN15, TSPAN5, TSPAN6, TSPAN7, TTC19, TTC8, TUB, TUBA3C, TUBB2A, TXNDC11, TYMS, UAP1L1, UBA2, UBE2D1, UBE2E2, UBE2R2, UBIAD1, UFC1, ULBP2, UNC13B, UPF3B, UPP1, URM1, USE1, USHBP1, UVRAG, VAMP8, VARS2, VDAC2, VDAC3, VKORC1, VMA22, VNN2, VTN, VWF, WBP2, WDR6, WNT2B, WRAP53, WSCD1, XAF1, XKR8, YES1, YPEL5, YWHAE, ZBTB9, ZC3H7B, ZCCHC3, ZDHHC13, ZGPAT, ZMIZ1, ZNF618, ZNF624, ZNRF2

Column: 41467_2017_1747_MOESM9_ESM.xlsx-SMC_2fold-Gene_names
Caption: highly purified cell populations with values for CFs, AFs, ECs, and SMCs of 96%, 9**7**  Supplementary Data 7
Genes (663): A1BG, ABCA1, ABCA2, ABCB6, ABCC9, ABHD14A, ABHD17B, ACAD11, ACOT11, ACOX1, ACTN3, ACTN4, ACVR2A, ACY3, ADAM12, ADAMTS1, ADAMTS12, ADAMTS4, ADCY5, ADIRF, ADPGK, ADPRHL1, ADRA2A, AGMAT, AGTRAP, AIF1, AK5, ALAS1, ALCAM, ALDH3B1, ALDOC, ANGEL2, ANGPTL7, ANK2, ANKH, ANKMY2, ANKRD16, ANKRD2, ANKRD26, ANPEP, ANXA10, APCDD1L, APOA1, APOA2, APOA4, APOC3, APOLD1, ARFIP1, ARHGAP22, ARL8B, ARMC9, ARRDC3, ART4, ASPHD1, ATOSB, ATP11B, ATP13A3, ATP2A1, ATP6V0A1, ATP6V0D2, ATP8B2, ATRAID, ATRN, AZU1, B3GALNT1, B3GAT3, B3GNT9, B4GAT1, BACE1, BICD1, BIN2, BNIP3, BPNT2, BRI3, BSCL2, C10orf88, C1GALT1C1, C1QTNF1, C3orf38, C4A, C5orf15, CA12, CA3, CA9, CACNA1C, CACNB2, CADM4, CAND2, CAPRIN2, CASKIN1, CASP14, CASQ1, CBLB, CCDC102B, CCDC122, CCDC71L, CCPG1, CD320, CD63, CDAN1, CDCP1, CDKN2A, CEBPZOS, CELA3A, CEP170, CERS6, CGREF1, CHAF1B, CHGA, CHST6, CHSY1, CINP, CLCN3, CLCN5, CLCN7, CLEC11A, CLGN, CLIC6, CLSTN1, CMTM8, CMYA5, CNIH3, CNTFR, CNTN1, COG5, COL10A1, COL22A1, COX18, COX6A2, COXFA4L2, CPXM2, CRABP1, CRABP2, CRACDL, CRELD1, CRISP3, CRISPLD1, CSAD, CSF2RB, CSGALNACT2, CTBS, CTHRC1, CUL9, DAND5, DCBLD2, DCLK2, DCUN1D2, DET1, DFFA, DHRS4L2, DHRS7C, DHRSX, DKK2, DLG3, DMAC1, DMAC2, DNAJB9, DNAJC30, DNAJC6, DNAL1, DSC3, DST, DUSP19, DUSP7, DYNC2I1, EDEM1, EDEM3, EDIL3, EEF1D, EFNA1, EFNA5, EFR3B, EGFLAM, EMID1, ENAH, ENO2, ENTPD4, EPB41L4B, EPHA5, EPM2AIP1, ERCC8, ERGIC2, ERLEC1, ETFRF1, EZH2, F2RL2, F7, FABP1, FABP6, FAM162A, FAM184B, FAM20C, FAP, FBRS, FBXO40, FBXO6, FBXO9, FGG, FGL2, FKBP7, FMOD, FOLR2, FOSB, FOXC1, FRRS1, FRS2, FTH1, FTL, FUNDC1, FURIN, FUT8, FXYD5, FYCO1, GALC, GALNT12, GALNT5, GAS6, GBF1, GC, GDAP2, GJA1, GK2, GLB1, GLMP, GLRX5, GNAZ, GOLGA4, GOLIM4, GOLPH3, GP6, GPN2, GPNMB, GPR155, GPR37L1, GPRC5A, GPRC5C, GREM1, GRK2, GTPBP6, GXYLT2, HAL, HDAC8, HECTD4, HEG1, HEXB, HGF, HINT3, HLA-A, HLA-B, HMGA1, HMGA2, HMGN4, HOGA1, HOMER1, HOPX, HOXA5, HOXC8, HPS1, HRH1, HS2ST1, HSPA1L, IDS, IFT122, IGLL5, IL13RA1, IL17B, IL33, IL6, IMMT, ING1, ING5, INO80C, INPP4B, IRS1, ITGA2, ITGA4, ITGB1, ITGB4, ITGB5, ITIH1, ITIH3, ITM2B, KAT5, KATNIP, KAZN, KCNAB2, KCNK1, KCNMA1, KDELR1, KDELR2, KGD4, KIF14, KLF5, KNSTRN, LAMC3, LAMP2, LAMTOR3, LDB3, LECT2, LGR4, LIF, LIPE, LMAN1, LMBRD1, LMBRD2, LONRF2, LRCH2, LRIG1, LRP10, LRP12, LRRC14B, LRRC15, LRRC17, LRRC75A, LTBP3, LTF, LYRM9, MACROD2, MAGI2, MAN1A2, MAN1B1, MANBAL, MAP2, MAP3K5, MAPT, MCFD2, MCTP2, MDC1, MED31, METRN, METTL26, MFHAS1, MFSD1, MFSD12, MGAT5, MGP, MIB2, MICA, MLIP, MLPH, MMP19, MMP2, MOB3A, MOGS, MOSPD1, MPDZ, MPPED2, MPZ, MRPL33, MRPS14, MT3, MTERF1, MTFP1, MTHFD2L, MUL1, MYBPC1, MYH1, MYH11, MYH13, MYH2, MYH4, MYL1, MYL11, MYL4, MYL5, MYLK3, MYO5C, MYOM1, MYOT, MYOZ1, MYZAP, NAA16, NBEA, NBR1, NDFIP2, NDUFAF2, NDUFC1, NEBL, NFIX, NHS, NOMO1, NPC1, NPRL2, NPTXR, NT5C1A, NT5DC3, NTS, NXPE3, OAS1, OPHN1, ORAI2, ORM1, OSBP2, OXR1, P4HA2, PAFAH2, PAM, PAPPA, PBX2, PCDH20, PCDH7, PCDH9, PCDHGA4, PCDHGA7, PCDHGB5, PDGFC, PDLIM3, PDLIM5, PECR, PERM1, PEX13, PGAP4, PHC3, PHKA1, PI4K2B, PIANP, PIGO, PIP4P2, PITHD1, PITPNC1, PJA1, PLA2R1, PLAT, PLCB2, PLCD4, PLEKHA4, PLEKHB2, PLIN1, PLTP, PML, PMP2, PNPLA4, POF1B, POMGNT1, PON2, POSTN, POTEJ, PPA2, PPFIBP1, PPM1E, PPP1R14B, PPP1R14C, PPP1R16A, PPP1R3G, PRKN, PRR14L, PRR33, PTGS2, PTP4A1, PTPN7, PTPRU, PTTG1IP, PWWP2A, PYROXD2, QPCTL, RAB27B, RAB3IP, RALGAPB, RAP1GDS1, RAPGEF2, RASSF4, RB1CC1, RBKS, RBP1, RCBTB1, REEP2, REEP6, REG3A, RFFL, RFX5, RGS17, RNF11, RNF13, RPL22L1, RPS15, RPS6KA2, RREB1, RYK, S100B, SACK1D, SCAMP2, SCAMP3, SCARB2, SCD, SCD5, SCIN, SCN9A, SCOC, SDCCAG8, SDHAF4, SEL1L3, SELENOT, SELENOW, SELP, SEMA3D, SEMA4C, SERPINA10, SERPINB7, SERPINE1, SERPINI1, SET, SEZ6L2, SFRP1, SFT2D1, SFT2D2, SGMS2, SGSM1, SGSM3, SH3RF2, SIGLEC9, SIGMAR1, SIL1, SIPA1L1, SLC14A1, SLC17A5, SLC20A1, SLC20A2, SLC25A16, SLC25A25, SLC26A11, SLC2A13, SLC30A4, SLC35B2, SLC35E1, SLC35F6, SLC35G2, SLC38A10, SLC38A2, SLC38A6, SLC39A3, SLC44A1, SLC44A2, SLC6A3, SLC7A8, SLC8A1, SLC9A7, SLC9B2, SLMAP, SMIM1, SMTNL2, SNX11, SNX22, SNX8, SOCS5, SORBS1, SPATA2L, SPG21, SPICE1, SPOCK1, SPPL2A, SPRED1, SPRY2, SQSTM1, SREK1IP1, SRL, ST3GAL5, STARD10, STAT4, STC1, STEAP1, STEAP2, STIM2, SULF1, SULT2A1, SUSD6, SV2A, SYN1, SYNPO2L, SYT1, SYT11, TACC3, TAX1BP1, TBC1D7, TBX20, TCEAL3, TCN2, TCOF1, TENM4, TENT5A, TESC, TGFBI, TLCD1, TM7SF3, TMED1, TMED4, TMED9, TMEM106B, TMEM120B, TMEM127, TMEM129, TMEM134, TMEM184B, TMEM186, TMEM200A, TMEM231, TMEM233, TMEM234, TMEM38B, TMEM59, TMEM59L, TMEM67, TMEM9, TMEM9B, TNFAIP3, TNFRSF21, TNIK, TNNC1, TNNC2, TNNT1, TNRC6C, TPBG, TRIM46, TRIM68, TRMT5, TRO, TRRAP, TSPAN10, TSPAN2, TSPYL2, TTC36, TTC39A, TTN, TTYH2, TTYH3, TUBA8, TUBB1, TUSC3, TUT7, TXLNB, TXNDC16, TXNIP, UBE2Q2, UBL3, UBXN8, UGCG, UGGT2, UQCC3, UQCC6, USP2, USP45, VEPH1, VGLL4, VILL, VIT, VSNL1, WDCP, WDFY3, WDR24, WDR45B, WNT11, YAF2, YIPF2, YY2, ZDHHC14, ZDHHC17, ZDHHC2, ZFHX4, ZMYM2, ZNF451, ZNF516, ZNF654, ZNF800, ZSCAN18

Column: 41467_2017_1747_MOESM9_ESM.xlsx-SMC_2fold-Unnamed_4
Caption: highly purified cell populations with values for CFs, AFs, ECs, and SMCs of 96%, 9**7**  Supplementary Data 7
Genes (629): A1BG, ABCA1, ABCA2, ABCB6, ABCC9, ABHD14A, ACAD11, ACOT11, ACOX1, ACTN3, ACTN4, ACVR2A, ACY3, ADAM12, ADAMTS1, ADAMTS12, ADAMTS4, ADCY5, ADPGK, ADPRHL1, ADRA2A, AGMAT, AGTRAP, AIF1, AK5, ALAS1, ALCAM, ALDH3B1, ALDOC, ANGEL2, ANGPTL7, ANK2, ANKH, ANKMY2, ANKRD16, ANKRD2, ANKRD26, ANPEP, ANXA10, APCDD1L, APOA1, APOA2, APOA4, APOC3, APOLD1, ARFIP1, ARHGAP22, ARL8B, ARMC9, ARRDC3, ART4, ASPHD1, ATP11B, ATP13A3, ATP2A1, ATP6V0A1, ATP6V0D2, ATP8B2, ATRN, AZU1, B3GALNT1, B3GAT3, B3GNT9, BACE1, BICD1, BIN2, BNIP3, BPNT2, BRI3, BSCL2, C10orf88, C1GALT1C1, C1QTNF1, C3orf38, C4A, CA12, CA3, CA9, CACNA1C, CACNB2, CADM4, CAND2, CAPRIN2, CASKIN1, CASP14, CASQ1, CBLB, CCDC102B, CCDC122, CCPG1, CD320, CD63, CDAN1, CDCP1, CDK2AP1, CDKN2A, CELA3A, CEP170, CEP68, CGREF1, CHAF1B, CHGA, CHST6, CHSY1, CINP, CLCN3, CLCN5, CLCN7, CLEC11A, CLGN, CLIC6, CLSTN1, CMTM8, CMYA5, CNIH3, CNTFR, CNTN1, COG5, COL10A1, COL22A1, COX18, COX6A2, COXFA4L2, COXFA4L3, CPXM2, CRABP1, CRABP2, CRELD1, CRISP3, CRISPLD1, CSAD, CSF2RB, CSGALNACT2, CTBS, CTHRC1, CUL9, DAND5, DCBLD2, DCLK2, DCUN1D2, DET1, DFFA, DHRS4L2, DHRS7C, DHRSX, DKK2, DLG3, DMAC2, DNAJB9, DNAJC30, DNAJC6, DNAL1, DSC3, DST, DUSP19, DUSP7, DYNC2I1, EDEM1, EDEM3, EDIL3, EEF1D, EFNA1, EFNA5, EFR3B, EGFLAM, EMID1, ENAH, ENO2, ENTPD4, EPB41L4B, EPHA5, EPM2AIP1, ERCC8, ERGIC2, ERLEC1, ETFRF1, EZH2, F2RL2, F7, FABP1, FABP6, FAM162A, FAM184B, FAM20C, FAP, FBRS, FBXO40, FBXO6, FBXO9, FGG, FGL2, FKBP7, FMOD, FOLR2, FOSB, FOXC1, FRRS1, FRS2, FTH1, FTL, FUNDC1, FURIN, FUT8, FXYD5, FYCO1, GALC, GALNT12, GALNT5, GAS6, GBF1, GC, GDAP2, GJA1, GK, GK2, GLB1, GLRX5, GNAZ, GOLGA4, GOLIM4, GOLPH3, GP6, GPN2, GPNMB, GPR155, GPR37L1, GPRC5A, GPRC5C, GREM1, GRK2, GTPBP6, GXYLT2, HAL, HDAC8, HEG1, HEXB, HGF, HINT3, HLA-A, HLA-B, HMGA1, HMGA2, HMGN4, HOGA1, HOMER1, HOPX, HOXA5, HOXC8, HPS1, HRH1, HS2ST1, HSPA1L, IDS, IFT122, IL13RA1, IL17B, IL33, IL6, IMMT, ING1, ING5, INO80C, INPP4B, IRS1, ITGA2, ITGA4, ITGB1, ITGB4, ITGB5, ITIH1, ITIH3, ITM2B, KAT5, KATNIP, KAZN, KCNAB2, KCNK1, KCNMA1, KDELR1, KDELR2, KGD4, KIF14, KLF5, LAMC3, LAMP2, LAMTOR3, LDB3, LECT2, LGR4, LIF, LIPE, LMAN1, LMBRD1, LMBRD2, LONRF2, LRCH2, LRIG1, LRP10, LRP12, LRRC15, LRRC17, LTBP3, LTF, MACROD2, MAGI2, MAN1A2, MAN1B1, MANBAL, MAP2, MAP3K5, MAPT, MCFD2, MCTP2, MDC1, MED31, METRN, METTL26, MFHAS1, MFSD1, MGAT5, MGP, MIB2, MICA, MLPH, MMP19, MMP2, MOGS, MOSPD1, MPDZ, MPPED2, MPZ, MRPL33, MRPS14, MT3, MTFP1, MTHFD2L, MUL1, MYBPC1, MYH1, MYH11, MYH13, MYH2, MYH4, MYL1, MYL11, MYL4, MYL5, MYLK3, MYO5C, MYOM1, MYOT, MYOZ1, NAA16, NBEA, NBR1, NDFIP2, NDUFAF2, NDUFC1, NEBL, NFIX, NHS, NOMO1, NPC1, NPRL2, NPTXR, NT5C1A, NT5DC3, NTS, OAS1, OPHN1, ORAI2, ORM1, OSBP2, OXR1, P4HA2, PAFAH2, PAM, PAPPA, PBX2, PCDH20, PCDH7, PCDH9, PCDHGA4, PCDHGA7, PCDHGB5, PDGFC, PDLIM3, PDLIM5, PECR, PEX13, PHC3, PHKA1, PI4K2B, PIGO, PIP4P2, PITHD1, PITPNC1, PJA1, PLA2R1, PLAT, PLCB2, PLCD4, PLEKHA4, PLEKHB2, PLIN1, PLTP, PML, PMP2, PNPLA4, POF1B, POMGNT1, PON2, POSTN, PPA2, PPFIBP1, PPM1E, PPP1R14B, PPP1R14C, PPP1R16A, PPP1R3G, PRKN, PRR14L, PTGS2, PTP4A1, PTPN7, PTPRU, PTTG1IP, PWWP2A, PYROXD2, QPCTL, RAB27B, RAB3IP, RABL2B, RALGAPB, RAP1GDS1, RAPGEF2, RASSF4, RB1CC1, RBKS, RBP1, RCBTB1, REEP2, REEP6, REG3A, RFFL, RFX5, RGS17, RNF11, RNF13, RPL22L1, RPS15, RPS6KA2, RREB1, RYK, S100B, SACK1D, SCAMP2, SCAMP3, SCARB2, SCD, SCD5, SCIN, SCN9A, SCOC, SDCCAG8, SEL1L3, SELENOT, SELENOW, SELP, SEMA3D, SEMA4C, SERPINA10, SERPINB7, SERPINE1, SERPINI1, SET, SEZ6L2, SFRP1, SFT2D1, SFT2D2, SGMS2, SGSM1, SGSM3, SH3RF2, SIGLEC9, SIGMAR1, SIL1, SIPA1L1, SLC14A1, SLC17A5, SLC20A1, SLC20A2, SLC25A16, SLC25A25, SLC26A11, SLC2A13, SLC30A4, SLC35B2, SLC35E1, SLC38A10, SLC38A2, SLC38A6, SLC39A3, SLC44A1, SLC44A2, SLC6A3, SLC7A8, SLC8A1, SLC9A7, SLMAP, SMTNL2, SNX11, SNX22, SNX8, SOCS5, SORBS1, SPATA2L, SPG21, SPICE1, SPOCK1, SPPL2A, SPRED1, SPRY2, SQSTM1, SREK1IP1, SRL, ST3GAL5, STARD10, STAT4, STC1, STEAP1, STEAP2, STIM2, SULF1, SULT2A1, SV2A, SYN1, SYNPO2L, SYT1, SYT11, TACC3, TAX1BP1, TBC1D7, TBX20, TCEAL3, TCN2, TCOF1, TENT5A, TESC, TGFBI, TLCD1, TM7SF3, TMED1, TMED4, TMED9, TMEM106B, TMEM120B, TMEM127, TMEM129, TMEM134, TMEM184B, TMEM186, TMEM200A, TMEM231, TMEM234, TMEM38B, TMEM59, TMEM59L, TMEM67, TMEM9, TMEM9B, TNFAIP3, TNFRSF21, TNIK, TNNC1, TNNC2, TNNT1, TNRC6C, TPBG, TRIM46, TRIM68, TRMT5, TRO, TRRAP, TSPAN10, TSPAN2, TSPYL2, TTC36, TTC39A, TTN, TTYH2, TTYH3, TUBA8, TUBB1, TUSC3, TUT7, TXLNB, TXNDC16, TXNIP, UBE2Q2, UBL3, UBXN8, UGCG, UGGT2, UQCC6, USP2, USP45, VEPH1, VGLL4, VILL, VIT, VSNL1, WDCP, WDFY3, WDR24, WNT11, YAF2, YIPF2, YY2, ZDHHC14, ZDHHC17, ZDHHC2, ZFHX4, ZMYM2, ZNF451, ZNF516, ZNF654, ZNF800, ZSCAN18
